Gene lists read by software from the paper's tables and supplementary files (Rummagene). Names were converted to human gene symbols, whatever the organism studied; row order is not kept.

Genes (1203): PLPPR5, TOB1, WDR33, ARFGEF1, MAP4K5, GAS2L3, PDK1, VPS54, F11R, HADH, ASGR2, LYZ, FBXO25, USP36, GHR, PGM3, SAA4, DHRS7B, PRRC2B, EZH1, MESD, SLC7A11, ANKRD10, STRBP, MKRN2, AP1G1, PCCB, GREB1, SLC22A9, CHSY3, ADCY9, PKD2L1, STIP1, GRTP1, MED19, ATE1, AHR, NAT8, BSDC1, SERPINA7, PPP2R3A, TMEM87A, KLF15, SERINC5, CCL20, LNPK, TBL1XR1, BLTP1, DPY19L4, FOXN2, ZNF286A, RCN2, SYNE2, VPS36, LIPH, CD14, RAB43, PEAK1, PSME4, USP34, ZFAND6, PITPNC1, HJV, FN1, NQO1, NIPAL2, NKTR, PIGN, ADAM10, C1orf210, MT1G, NECAP1, GTF2E2, SERPIND1, HECTD1, JAML, SLC25A3, RPS27L, FST, SH3D19, EIF4E, CP, SETD5, XG, SERPINC1, PEX5, N4BP2, FBLN7, ZFYVE21, RBM14, PPP6R2, PROX1, MKI67, FAM8A1, TF, CFAP97, CYB5R5, ANKRD44, JRK, SLC6A11, ANAPC13, SELENOT, C21orf91, GDF11, HIPK2, MAPK8, AKR1C2, RBM47, NF1, KLHL5, YPEL3, ENTPD5, ITSN2, CAPS, FKBP3, SH3PXD2A, SLC23A2, ATP10D, ZNF451, MSS51, DNAJC30, ATXN7, RNF44, MIA3, HP1BP3, OTUD3, SERINC2, ZNF792, SCD, ABI1, SKIC3, SYNCRIP, HOXD1, BMAL2, TBC1D12, CHD2, AHSG, SERTAD2, ZNF770, BLOC1S6, GGCX, GULP1, ZNF117, TDO2, GIGYF2, USP28, CDCA7L, WWP2, AFG2A, ZDHHC5, INIP, TM2D1, MANEA, GSPT1, SSH1, GK5, INTS6, RNASEH1, FBN1, MT1E, MRS2, ZBTB40, GDPD5, SLC30A7, ST6GAL1, RAB40B, GATA4, ANP32E, EYA4, HDAC11, SDC2, SLC10A4, POLK, ACSS3, RBBP4, SLC51B, EIF3B, VPS8, NR1D2, TDRD6, CHID1, TMED2, GABRA2, FKBP7, CDK12, DDI2, FAM120A, RNASET2, PLIN5, SLC9A7, SOX9, BLTP3A, MCC, MARVELD3, AFMID, CLMN, MOCS2, COQ8A, NAB1, LPP, CXCL16, GTPBP4, EVA1A, EMC1, DAAM2, TNRC6C, SURF4, EIF3C, KPNA5, POFUT3, ADH6, OGFOD3, USP38, RAB3C, STX17, NR0B2, MPZL2, GFM2, CAPN1, SUPT20H, KIAA1549, OSGIN2, HCAR3, COX20, POU2F1, UGT2B4, EPB41L5, MET, GOLGA3, SLC12A8, ANKIB1, ITCH, SLC25A32, P4HB, PPID, PALM2AKAP2, RASGRP2, NAMPT, SPINK4, TRAPPC10, SGPP1, NMT2, CYP2C18, DOP1A, FRMD4A, HSDL2, HERC4, SOD2, ANKFY1, ARL4D, IDH1, UGGT2, DENND1B, CDK16, SOCS1, HBS1L, ERLIN1, ZNF333, COQ2, SLC5A12, SLC13A5, KLHL24, ASPNAT, FGL1, ATP2A2, ZNF512B, SNX10, CYP3A7, ZNRF2, EIF4A1, RUNDC3B, TAF5L, ETV5, ABCB4, ARHGAP35, MTF2, TECPR1, GMDS, RPS6KB1, LMAN1, SPHK1, ATP7A, CCNE2, TMF1, LAMP2, HPR, SOCS5, ZNF25, INSIG1, DST, MSI2, C8orf33, PECR, IBA57, LGSN, MED29, EIF4E3, TENT5A, SNX8, FANCI, KIF5B, SEMA4G, CBX5, PLG, SLC36A4, OSTF1, DBNL, H6PD, ITGA5, SORT1, GAMT, HAMP, G3BP1, ZMYM6, MMP19, ITGAL, VPS50, ELL2, CCNG2, ZNF652, RALGAPA2, NCK2, SRPRA, APPL1, MINAR1, CACNB2, MTRR, HP, MBTD1, DAP, ANKRA2, CHD9, ATRN, PHTF2, COCH, TDG, PPIA, TRIM44, LAMC1, ACBD3, ESYT3, NCOA6, GTF3C2, PGPEP1, NATD1, CALCOCO1, ZNF614, SLC67A2, TMTC4, RAB23, MOCS1, SFXN1, EMB, LRPAP1, GALNT7, TXNRD3, TENT4B, CXADR, LRRC8B, LRG1, SCOC, CDCA7, PDGFD, HGSNAT, MFN1, TAF15, CCDC18, CCNJL, TFPI, FLT1, ZBTB10, NFYC, XPR1, AGA, PDS5A, TFDP2, SNRPA1, BAIAP2L1, KDELR3, GATM, DENND4A, ASPH, CCT6A, HINT1, ZNF616, TMEM143, DCTD, ITFG2, RYK, BCAT2, ZKSCAN1, DPP4, FBXO33, CREM, GJB2, PGC, PPP2R2A, ZNF599, HMGA2, SUB1, BAK1, CUX1, VNN2, SLC38A1, TANK, NSMAF, LATS1, GK3, SGMS1, KMT5B, PTAR1, SYNJ1, ZNRF1, AQP4, TECPR2, UBE2W, ZBTB35, MDM2, NIPBL, GDF15, NEO1, ADAM23, EIF5A2, MCL1, SLFN13, ZBTB42, HEPACAM2, TSPAN8, AKR1C1, ASGR1, MT1X, VASH2, GXYLT1, NUDT3, TMEM209, MYO5C, ZNF275, PREB, SSR1, IL1RN, CREBBP, ZFHX3, ARFGEF3, MPP1, CCDC82, RNF24, WDR11, RANBP9, SSTR2, CYP2C9, ZNF570, ABHD18, CCR6, AMIGO1, SUSD1, USP6NL, SLC16A7, PPP3CB, WIPI1, ACSL3, FH, NFIA, SGPL1, ERMP1, FMR1, IL6ST, METTL21A, EDRF1, MRE11, PLEKHA1, SKIDA1, A1CF, LYST, CSDE1, AGXT, TENM2, SUN1, ESPN, ZNF839, DNAJB12, MGST1, NFATC2IP, TMEM74, MSI1, ZNF638, NDUFAF1, SLC18A2, SLC25A45, MTDH, PCTP, CCNF, SNX19, F2, DBT, MGMT, PIKFYVE, LPGAT1, TCF7L2, APOH, MST1, NFYA, HOOK1, RNF38, CXCL5, TSLIG1, PCBP2, CA5A, UGGT1, IL17D, NDUFB6, TM4SF1, CLIC4, FXR1, RAB3A, SARDH, CDS1, MMD, ANAPC5, NDUFV3, ISCA1, DLK1, TUBGCP3, ENPP4, SERPINA1, ASPM, FNDC3B, NRG4, CCDC150, MIA2, VWCE, N4BP2L1, SSBP1, PHF3, MBNL1, ITPRID2, AOPEP, ERO1B, TRAF3, USP13, SLC25A16, HAL, GNAQ, DOK6, TMEM176B, SLC29A2, HLF, CYB5R1, SAR1A, ZNF555, SLC45A3, MORC3, CTSC, TBC1D30, CSTA, HNRNPLL, HERC3, PLD1, ITPR1, SLC39A6, GOLT1A, USP31, TMEM45B, EPCAM, TMEM178A, JMY, NCOA3, EIF2AK4, ZNF721, CRISP3, KAT2B, NASP, PDE8A, APOB, ZNF24, TMOD2, WAC, ALS2, SNAP23, TAFA4, GCDH, CPNE3, ZNF791, SMARCA1, MPP7, EFNB2, TMEM97, MORF4L2, NFIX, LIN54, PWWP2A, RASD1, MYO1D, PAK2, DSTYK, PIP5K1C, MYCBP2, GID4, STEAP3, TNFSF4, SREK1IP1, SCN2A, XRCC5, NPIPB3, SLC27A2, DET1, THADA, NUP43, TSPAN12, AFAP1, PSEN2, CDC27, CNIH1, YIPF4, SLCO1B3, CEP41, TMEM176A, EXOC5, DERL2, GRK4, CHMP6, GLUD2, A1BG, PAX6, DCAF6, FAM20C, ALDH8A1, TRIB2, CCDC88C, SLC25A10, CENPC, KATNBL1, PRKAR1B, HEATR3, DDAH1, MOAP1, LUC7L, PABIR1, PSAT1, SKI, UBE2Z, DVL1, TMC6, PRKAA1, ACOT12, TTC3, GOLGA4, HSD17B2, MED13, DCAF7, UGP2, SLC24A1, SDCCAG8, RAB30, DUS2, TRIM24, GLCE, DMAC2L, LEPR, CBL, TMEM33, PLA2G12A, ARHGDIA, RGCC, RAB12, NEMP1, FAM241A, MYO1B, DSEL, PCGF5, ETNK1, SCML1, CSF3R, TIMP2, RNF4, RRBP1, UBFD1, PPCS, MT1F, SMG1, CDKN1C, ITGA2, PTPRM, BAHCC1, CHCHD10, HM13, PER2, NF2, CPB2, IQGAP2, NEFH, COMMD10, TMEM154, WDR4, HNRNPM, SRPRB, SP1, CDC42EP5, CEACAM1, NBPF10, HIPK3, STK4, ARMC1, NHLRC2, ZC3HAV1L, SVIP, SLC22A15, DNAJC3, PIGZ, GLS, IGHMBP2, ABLIM3, PMM2, EIF4EBP1, MT1H, PLEKHB2, PCMTD1, PHTF1, DYNLT5, ZBTB7B, GCLM, NKD2, ERBB3, CHST7, RBPMS2, TRAPPC11, CNEP1R1, SLC45A4, UQCRB, NDUFB2, JAM3, ZXDC, CAT, AARS1, COPA, VWA1, SIRPA, POLQ, MDM4, NSF, VIL1, CERS6, SLC46A1, CLN8, RRN3, IREB2, NPTX2, RNF144A, SPRYD4, RAB3IP, AKR1C3, IL1R1, C6orf62, GATA2, PELI1, BTBD8, EGR1, RAB14, ERCC8, NID1, KIZ, ACSM2A, CD302, DOCK9, AMDHD1, TENT2, DNAJC13, THOC2, YOD1, ZNF655, TCF20, ACSL4, RBM41, AGPS, NPAS2, STS, STX16, SMIM7, MRPL19, GC, FHL3, ARIH2, RALGAPA1, IPCEF1, TCFL5, PAPSS2, MYH9, FKBP14, NFAT5, SHANK2, SLC35D1, SPATS2L, C3, ATF7, SRSF4, C19orf12, FAR2, DPH6, KDELR2, AGR2, SMAD5, ACADSB, KCNE5, NIPAL3, RDH10, SUV39H2, VPS13A, UBE2G2, AADAC, SOWAHA, LRP5, ALDH6A1, LACTB, CARHSP1, TRA2A, RP2, LONP2, SERPINA3, FCHO2, PRKAR2B, HIPK1, CLDN11, TNFSF10, MPPED2, TMED5, PCDH17, TST, SERAC1, CHCHD7, KLHL8, MEP1A, DUSP10, GNS, PC, PCGF3, AP4E1, LOX, CCNC, DCHS1, NUP58, UBIAD1, OSBPL8, SERINC3, MAP1B, AGFG2, SEC24A, FBXW7, MARF1, AGAP1, LEPROT, PSD3, DNAJB9, ARK2N, KDM4B, CILK1, KBTBD8, DCUN1D1, MGLL, MECR, B3GNT5, PTPN11, PIAS2, YME1L1, PANX3, ZNF571, UBXN4, TXNL1, ZNF85, UNKL, PDXDC1, EIF2A, H1-1, C5orf24, SPTLC3, SEC61A1, RBM6, GLYR1, UBE2E2, SGSM3, LIG3, NHLRC3, ITM2B, PPARA, ZYG11B, YIPF5, SRRM2, XIAP, GLYATL1, PDK3, LMBR1L, COBLL1, CD38, PTPRK, PLA2G7, PPP1R16A, IGF1R, MGAT4A, CPTP, CNOT6L, TWF1, SLC26A3, NAGA, AGO4, PCDHB16, COL9A3, RFLNB, PCOLCE2, CMSS1, SF1, ESRRG, MTHFD2, SPTLC2, CHML, RNF141, PLS1, TENT5C, SLC2A1, ERBIN, TMEM192, RBMX, ME1, GPR137C, PRKACA, F5, MAN2A1, EVL, PKIB, DPYD, DOCK4, SLC2A13, ABLIM2, LFNG, ZNF618, LMF1, CTNNBIP1, KDM5B, ITGA6, NEK7, MASP1, ATP8A1, SPRY1, FAM53A, CBX3, UPB1, PCSK6, NCOA2, TRMT44, ANKRD46, NUCB2, CNTNAP4, STAU2, TMED10, WASL, FHIP2A, TUBGCP4, PLEKHB1, PGBD3, INPP4A, TBC1D5, ACOX1, ARF1, IBTK, LMBRD1, MBNL3, ATRX, ATPAF2, MBP, KRABD4, EIF3M, ERLEC1, EDEM1, KNG1, RPRD2, SZT2, SLC6A6, KRT23, GOLGA8A, SLC16A10, FNIP2, ZNF106, SLC37A3, KALRN, SKIC8, CGNL1, ASH1L, ENPP3, IRGQ, ELK4, ZSWIM7, FOXP2, DKK3, PARD6G, EDEM3, ZNF496, CNST, TPD52L1, WDR26, TACC1, PCDH20, MECOM, SERPINE1, PUS7L, ZNF611, DLC1, NBR1, RAB11B, SIKE1, NFE2L3, FBXL20, N4BP2L2, GPC3, PCDHB3, PIK3R3, NT5E, ZCCHC2, GM2A, ST3GAL1, CPE, MAN1A1, FRYL, FUCA1, KLHL14, HSPD1, FARP1, DNAJC5, KLHDC10, RAB8B, FERMT1, MTSS2, CHPF2, USP33, TSPAN14, LHFPL2, NRDC, LSM11, BICC1, FOXN3, VAMP4, EML4, NAA25, RPLP2, CLYBL, MAGT1, CREB5, FAM111B, HGD, LAPTM4B, CAVIN2, TLE1, ABHD15, EVI5, AFF4, ITGB1, VTI1A, NPEPL1, UGT2B28, SMC1A, MYO5A, DRC9, GKAP1, NPHP3, PXMP4, RBP4, SLC6A14, TEF, SYNE3, PCGF6, SLC41A3, REV3L, SPTBN1, DCAF10, APOA1, DENND11, CGA, FAM184A, CYP2E1, AKIRIN1, LYPLA1, ASL, SERPING1, IGFBP1, TMEM41A, ACAA1, SRSF1, HTT, EYS, ARMH3, VIRMA, ARHGEF7, ARG2, INTS15, TXNIP, TUT7, LRRC2, MTARC1, MMP16, GLCCI1, STIM2, ARG1, TNKS2, MAP2K4, ZCCHC7, CD109, CNOT7, FERRY3, CYP39A1, SELENOP, BPHL, CTBS, LZIC, SLC4A7, NR1H4, MAP6D1, CBR4, ARFGEF2, PRNP, RABGAP1L, NUP160, NRXN3, CIC, TCF4, HELLS, FAM117B, GPR180, DPY30, CNTNAP2, GNAS, GCFC2, FETUB, NR4A2, FBXO21, RIC1, CTSE, CCDC186, USP45, GPX2, TM4SF4, ALG13, ABCC3, CD8B, C5orf46, THBS4, FNDC3A, ASS1, AP1AR, MTM1, ATXN3, ACOX2, SFXN5, SPON2, SLC35G1, SCAMP1, RSBN1, BRI3BP, FANCB, GTF2H1, TRIM13, TRIP13, DUSP5, SYNC, FANCA, MACF1, CXCL8, CD2AP, ZNF277, SHD, XYLT2, GLUL, EIF4G3, SBNO1, HUS1, SEL1L, NTS, GAL, HYCC2, TBC1D8B, EIF3J, SAMD4B, RAD21, MAP2K6, BCL2L13, BLTP3B, HELB, CLU, POU2AF1, AVPI1, TUB, ABAT, GK, ICAM1, RWDD1, CYLD, GRAMD4, QSER1, ATP2B2, DGKZ, ERGIC2, MAL2, RFFL, USP47, TM4SF5, SZRD1, ZHX2, GAA
Column: 41467_2017_1954_MOESM10_ESM.xlsx-miR25_vs_Ctrl_down-Gene_Symbol
Caption: RNA (b), and infectious HCV (c). The mimic and inhibitor exerted opposite phenotypes in Huh**7**  Supplementary Data 7

Genes (1733): RWDD1, IMP4, RNF145, OXA1L, RAMAC, NDUFAF4, SMARCC1, PLCD4, GLT8D1, TMC5, UQCR10, BFAR, ZNF638, VANGL2, ANP32A, ZNF22, KCMF1, MAP4K5, CYP2R1, SLC29A4, MDC1, UTP25, SFXN2, RAB40C, MCMBP, NUCLEOLIN, IGF2BP3, ASPNAT, B4GALT6, TMEM52, AGTPBP1, NUP43, ANGPTL3, ASIC1, NANOS1, KLHL29, WWC1, BAZ2A, AKAP8, TXLNG, BCAT1, PRPF31, MIOS, MCM2, NUP88, FBXW2, FAM162A, GAPVD1, E2F5, HOXA2, KCTD5, OLA1, SLC38A3, PANX3, SLC6A13, BIVM, LIN28B, FAM204A, MSH6, CIAO1, RANBP3, DDA1, ORM1, MBNL1, EEF1A1, CAPN2, FSCN1, THADA, NAF1, NRP2, NASP, PAWR, AFF3, GNL1, CBX5, DCLRE1A, CAPRIN1, TMA16, ATP5F1E, KRABD3, ARHGEF39, FAM222B, SLCO1A2, DNAJA2, LEPROTL1, FGFR4, ATG12, GYG2, FAM76B, ACACA, USP24, GPX8, CHD4, SLC35D2, PER2, SLC11A2, EIF4A1, GALE, GINS2, SPCS2, DOCK4, RIC1, IKBKE, C1orf52, ABT1, LRRC34, MTHFD2, METTL6, AKIRIN1, RMI1, SCGN, TMEM39A, LYAR, ZNF280D, PDCD2, TAF15, DNAJA1, RBPMS, HNMT, TDRD6, GMNN, STRBP, HBS1L, MTAP, ASAP1, CKAP4, DHX36, AVEN, EME1, SLC35F5, EEF1E1, ITGAL, ODAM, HAUS4, AK4, PBX2, ITPRIPL1, TNPO2, QTRT2, SUGT1, YTHDF3, DHRSX, SLC6A14, UBE2D3, SLCO1B3, TXNL1, NIP7, GDAP2, RMP64, PHF19, SMG8, TTC21B, E2F8, ETV4, PPP2CA, METTL2B, CEP170, RABGGTB, EIF4E, AOC3, GTF2A2, RPS23, TMEM201, CDCA8, PRTG, BCL7A, TMEM182, ATL2, API5, MATR3, KPNA5, SLC2A12, DFFA, FKBP11, INPP5A, RRS1, SART3, MEX3D, FASN, DEPDC1B, SRSF11, VSNL1, FAM86B1, PDE7A, AGPS, PLPBP, LAPTM4B, UBOX5, CNKSR1, MSH2, CDC6, SLC45A4, TCF4, EIF3B, CABLES2, THAP12, STK40, EIF4ENIF1, XPO4, FIGN, LACTB, GLMN, CTDSP2, CISD3, CCNF, HSPH1, POLA1, IPO11, USO1, PKD2L1, UNC93A, PAQR9, LRRC28, BRINP3, NGDN, GDPD1, EYA3, PIK3AP1, MEGF10, GNL3L, KCNG3, BTBD3, TTLL11, SENP2, TIMELESS, ATAD2, MEST, PACSIN3, SCD, S1PR3, NME6, PALM3, SIMC1, LMO3, CCT5, DPH5, TRNAU1AP, TRIM67, INVS, RBP2, ZNF286A, SLC16A1, MTO1, CPN2, PSMD11, FST, SH2D3A, PRP4K, MPDZ, TIMCC, FDXACB1, ADGRL3, PARVB, TTC17, ZBTB24, MIER2, ZNF280B, NKAIN1, HOMER1, GAL, ZNF519, ENTPD1, RNASEH2B, TYW5, ISG20L2, MAL2, GREB1, ISM1, NIN, ARV1, POFUT3, LEFTY1, VCAN, TTC3, RFESD, RASGRP2, VEZT, IRAG2, PELO, TUBB2B, ANKRD13C, IL1RN, TPP2, SLC31A1, MAP6D1, VPS8, ZNF296, NEIL3, PPID, LSM6, EP400, KNOP1, CHD7, SSTR2, ICAM4, SRSF8, SMARCD1, PDCD11, FZD3, TMEM74, NAT10, TRPM7, AP1S2, CHD9, TMEM97, SLC25A32, CFAP73, RASL10B, TF, CSRNP3, SLC29A1, BOP1, FKTN, TERT, NEFH, CCNE1, ANKLE1, PPP2R1B, HDAC2, RSAD1, DLC1, NOL6, BRCA2, FOXA1, MPC1, PPIH, SPCS3, GRPEL1, CANX, POMT2, MAP7D2, PGAP2, NEDD4L, EIF2S2, DHX57, E2F6, NIPSNAP1, ST6GALNAC6, TRIM6, HNRNPDL, SREK1IP1, ZW10, GDF11, TMEM177, ADAMTS1, CNIH4, NAALAD2, DHX9, ZNF526, DPM2, ALDH1L2, LDLRAD3, RRP36, MDH2, TSR1, SINHCAF, CYB5B, CENPU, DCTPP1, SELENOT, TUB, ARG1, ACTB, BRIP1, AFDN, HPRT1, SOX9, UQCR11, F13B, CHAC2, FGA, DAB1, RPS2, YY1, TUBD1, CNNM1, KLHL5, TECPR2, HNRNPC, ADAMTS3, EPO, FAM117B, PDS5B, RNF26, CMTM6, SLC37A4, SLAIN2, YBX3, FASTKD2, ZNF207, PRXL2A, IPO9, RPP14, TMED6, EXOSC2, PIGA, PARS2, ERO1A, CHDH, CENPO, MED8, USP36, SLC10A7, NTS, GEMIN4, ZBED1, TMEM38B, GART, YDJC, KMT2A, SBSPON, PTAFR, NOP16, PLEKHA8, METAP2, IPO4, C1QBP, COL26A1, ALKBH1, ZNF202, LETM1, PARP8, AQR, TMEM143, ZFTA, CARNMT1, HASPIN, TERF1, RAD51, TDRKH, ZDHHC4, NFAT5, PNLDC1, ANKRD10, FAM89B, CEP135, NFKBID, PPP4C, RAB14, BEND6, RAI1, TUSC2, SRSF10, PIGC, OGFOD1, DST, SLC25A15, NRK, ZNF257, NES, PXYLP1, TRPM6, TMEM70, ZNF710, BCLAF1, PROSER1, CPSF6, IGF1R, UMPS, SWSAP1, RRP9, PCNX3, GEMIN5, APOA1, EIF5B, MCPH1, TXNDC9, TRIM11, ANAPC13, ZNF124, RGMB, NSMCE4A, FOXN2, PORCN, NOP2, ARID1A, FAM120A, LRPPRC, S1PR2, ARSL, PAICS, PABPC4, CDC23, DNAAF2, TTLL12, MMAB, XPO6, TMEM131L, RFWD3, PPP2R2D, MIEF1, SH3BP1, TLCD3A, TFPI, SLC29A2, SIKE1, SLFNL1, ALG10B, SPTBN1, TAFA4, ZNF114, GLUL, IPO5, TFCP2, OTUB1, ACADM, IRGQ, DDC, FETUB, DBT, VWA1, AUNIP, SCAF4, SPRYD4, MDM4, ZNF426, LSM3, NAA40, KICS2, SYNE3, AURKB, HM13, SMARCE1, CDKN1C, GFM2, ERGIC2, TMEM120A, MTF2, ZNF764, FADS2, LRRC23, SC5D, FOXN4, CA5A, TASOR2, LPCAT3, HMGB1, ATP6V1G1, NUFIP1, TRIM24, COX10, GPC3, CDT1, DDHD1, DIPK1B, DACH1, AGBL3, STC2, EML5, FOXP1, OLFM3, RHNO1, PLAC8L1, CCDC150, PRPS1, SMCHD1, HSF2, NAP1L1, SRF, CHUK, RPL13, AGPAT5, PHF3, TENT5C, UBAP2L, ASPM, RFC3, RBM17, HPX, SUPT16H, NME4, ALG3, TMEM53, TCP11L1, RPUSD3, CNTNAP2, AP1M2, ARID3A, VPS54, KIF1B, ZNF146, KYAT1, ITIH2, EHMT1, IL6R, KCNAB1, PLPPR1, ANAPC1, MKLN1, FAM111B, C1orf21, ZNRF1, AP3S2, ZNRF3, DDI2, TCAF1, URB2, CNBD2, LPAR3, FBL, SLC25A4, TRIM14, DUSP22, SEC23IP, DGAT1, RNF148, GEMIN7, DDIAS, PLEKHB1, HMGCS1, GTF3C4, MIMS1, TUBGCP3, LRFN1, DDX52, SCLY, ELOVL6, ZMYM3, GARNL3, WDHD1, LRRC20, DPYD, UBE3D, RPL22L1, KIN, SEMA6B, RHBG, MED24, PLEKHH1, SMARCA1, AKT2, KBTBD6, AMPD2, AP3M2, GPHN, IDH3A, SSNA1, TLNRD1, GTPBP3, MCM5, THAP2, DONSON, C4orf46, NXPH2, ZNF618, SLC17A5, FKBP4, POLR1E, RSKR, EIF4EBP2, VPS33A, PTGR3, HSPD1, KBTBD8, CHEK1, TMEM164, HYAL2, OTULINL, AKIRIN2, ITGA1, NT5DC1, SLC2A13, SERPINF2, DPYSL5, TEAD4, TTC39C, C3orf38, ZNF346, TGFBR3, CIBAR1, SLCO4C1, EIF1AX, FANCM, UTP20, RSL1D1, SLC5A12, SUV39H2, SHISA5, SLC19A1, RP9, POLR3A, RAB11FIP4, MAPKAP1, FOXP4, EXOSC1, TMPRSS6, RNF170, ARID2, FGFBP3, EGLN2, SLMAP, FNTB, PTK2, SLC16A10, NFYB, CNOT11, RNF34, THOC5, ZDHHC9, FTCD, PRIMA1, SRSF3, MRPS26, PLAGL1, USP7, CHORDC1, ACP1, ZGRF1, FAM161A, RAB2A, CIAPIN1, ATP5MC3, ST3GAL6, WASL, BRCA1, ADCY7, MACROH2A2, ANAPC5, E2F1, TLK2, DOT1L, GFM1, SNRPC, BRCC3, RBM19, B3GAT3, H4C4, RPL37, IGF2BP2, PCM1, ATG10, PUS1, UGT2B4, TFAM, YOD1, MCM4, CPOX, DNHD1, PMS1, SEC31A, TAF5L, ARF1, HAUS6, EMC1, MTHFD1L, EARS2, CAPN15, NCAPH, RBM38, CCNA2, CDC45, POLR2D, MEX3A, XPR1, MYO19, MRS2, TPM3, RMI2, ME2, RABEPK, GPAT4, ARMCX5, ATP5MJ, TAF5, VRK1, ZNF852, B4GALT3, SAMD4B, RTKN2, NRAS, REL, SYNC, HNRNPLL, QDPR, MRPS12, RANBP1, PCBD2, CHRAC1, MTFP1, RPS6KB2, NUP58, STXBP6, ARID1B, RPAP1, CCDC88C, PGRMC1, KPNA1, CATSPERZ, SERP1, ECE2, PHACTR4, FCF1, LRR1, FRA10AC1, POMP, MDM2, SSBP2, RPLP2, UBE2M, PRMT3, FASTKD4, ARSB, MECOM, OPA3, TOR2A, ZNF780B, SLC20A1, TMEM41A, SP3, UPK1A, TMEM237, DELE1, TIA1, STXBP4, S100PBP, CNOT4, SNAP23, RPA1, GXYLT1, IGDCC3, CENPN, MTBP, CLGN, FAM3B, MYBBP1A, CHCHD4, SARDH, TIMM17B, AHCTF1, ZNF33A, RRP8, ERLIN1, ZC3H3, SACS, COMMD6, SNRPE, ZMYM1, MVD, SKP2, SNRPD1, SLC6A4, OCA2, RRM2, APOC4, NR2F6, CYB5R3, PPARGC1B, CREM, LRRC41, ENPP3, TMEM41B, PARD6B, HSPA4, SH3PXD2B, TRMT44, COL27A1, ALG10, HIC2, NECTIN1, RPUSD2, BEST3, PRKRA, NIF3L1, HEATR3, LRCH3, AASDHPPT, MRPS18B, GJC1, TADA1, HEATR1, ARGLU1, PDLIM7, ARL6IP6, CANT1, HMGA1, SEMA4C, DLAT, DYNLT5, SLC1A3, JARID2, POLE2, MOB3B, TYRO3, NT5C2, MRPS25, E2F2, SLC17A9, CEP44, IQCB1, ZNF451, FZD8, EXT1, ELP2, RHOBTB3, RBM3, TARBP2, MAP2K6, LYPLA1, RNF44, ZNF551, RAD54L2, SDAD1, IGSF1, KLHL23, LDAH, ACSL4, SMC1A, POLD1, TRRAP, MORF4L2, AMMECR1, POU3F2, SLC35B4, PIAS4, EEF2K, ZNF71, MMP16, GTF3C3, SMYD5, SENP5, ELFN1, CDC34, ARL10, GJA1, C11orf58, RND2, VAPA, RFFL, SPRYD7, SOCS7, UBR4, MRPL35, PPAN, FRMD4A, BCHE, CMTM7, TRMT10A, TRMT1L, CDK12, LIG3, IFNLR1, RPAIN, RBM27, COA1, PNKD, SLC16A9, USP3, ZNF496, SLC68A1, POU2F1, CHML, SRRT, MAP4K4, CCSAP, ZNF70, RASSF4, GRPEL2, DDX54, FMNL3, GMPR2, CFAP97, MIPEP, HNRNPU, MOCS1, LPCAT1, SETD6, JMJD6, FUBP3, FLAD1, APOB, KIAA0232, MIDN, NOLC1, ATP2C1, FBXO42, CDHR3, ADM5, TET1, SEMA4D, NUTF2, PAPOLG, EIF1AD, GALNT13, EIF2AK4, ENTREP3, DIS3, SQLE, RAB8B, NMT2, SGO1, FANCE, SERPINB9, FANCB, MDGA2, MCM6, ONECUT1, TCF12, UGGT2, SLC7A10, PDP2, NID2, EMC6, SOX6, MRPL30, ZNF516, STX3, TIGD7, HIF1AN, XKR8, SLC7A6OS, NCBP1, MTR, MISO1, SEC63, FANCD2, CLDN6, PPP2R2A, NAV2, LTN1, MON1A, MED6, GGA2, DBF4, NARS2, TEAD3, SLC5A6, PPIA, RASSF9, XPO5, FAF1, CSTF3, VPS26B, NDC1, PFKFB4, XPNPEP1, HSPA5, LYPLA2, MBOAT7, DCP1B, LGSN, IDI2, CIZ1, ARIH2, STMN3, UTP15, ARHGAP22, NAA15, PDE4D, RIF1, ZKSCAN7, ARL4D, MGME1, CLTA, UQCRB, ATP10D, PPM1K, ARIH1, GRIN3A, DPAGT1, HELLS, MCM10, CCNY, TMEM209, USP10, PRPF40A, KDM6A, TFR2, CBX2, CCDC50, MTFR1, COX5A, POLR1A, TEX15, SNX5, RHOC, CNBP, AGO2, LRIG3, CSTB, QKI, CCDC86, CWC27, U2SURP, EYS, SLC39A5, ANKRD28, KIAA0930, MRPL15, SOX5, COIL, KDM8, XPNPEP3, TPH1, PA2G4, KCP, HBQ1, EIF4EBP1, MTUS1, MBD2, PAH, RPP30, SEMA4G, HMMR, ARHGEF26, FH, MIA2, GPATCH4, NRM, GOSR2, SLC25A19, BCAP29, GCM1, OGG1, DHX37, COL14A1, STK4, ST6GAL1, SLC13A5, PRKAR2A, COL28A1, ONECUT2, ZNF777, SCYL2, C8A, FANCA, OSBPL11, FCGR2B, EBAG9, SNAPC3, GALNT7, ORC1, HS6ST2, GNG4, GLUD2, ECHDC3, ZFHX3, UBE2G2, MRPL4, UEVLD, ZNF738, DTX4, FHL3, NAA25, TUBE1, SHROOM3, ARG2, JCAD, FOXP2, LIMD2, PLXNA1, LAMP2, MEX3C, ZIC1, GNG5, MYLK3, TLE3, KLHL14, PSME4, STIP1, CDC25A, MERTK, PCBP2, PCYT1A, TRAF4, LGALS2, CYP2C18, DDX19A, HDDC3, ADH5, DLX6, CPNE3, SYMPK, NFATC3, INTS2, MCM9, RBM8A, MCM3AP, RBBP4, NADK2, SPHK1, KLRG1, GLCCI1, F12, MALSU1, ZC3H12B, HGH1, MAGOHB, PRRC2C, MTHFD2L, TICRR, MSANTD4, SECISBP2, SCARA3, SMUG1, SERPINA1, LMO4, CCDC138, FXR1, FAM184B, MRAP, ZNF573, EXOSC5, COA7, CCNJ, TMEM150A, RBFOX2, MAP3K4, MFSD8, GALNT16, SENP6, RCHY1, VWCE, DHX29, ANKRD46, ZDHHC19, WDR73, RIPK2, PDE8B, NARF, MRPS18C, METTL1, HDLBP, TIRAP, MRPL12, GALK1, GATAD2A, CGNL1, SASS6, SLC2A1, TMEM147, MRPS2, SLC17A1, CLP1, ESPL1, MGAT4A, DNAJC21, DUSP7, SLC25A13, NAMPT, GSPT1, CTRL, SMIM7, BLOC1S5, AGO1, MAD2L1, IMPA2, DCHS1, H1-10, ARL5A, MCM7, APBA1, IGFBP7, ALDH18A1, SDCCAG8, VAC14, H2BC12, ZNF655, USP38, POGLUT1, BTF3L4, DIMT1, ACVR1B, H2BC12L, WDR89, KCNJ8, FKBP1A, MRPL19, ATP7B, NUP214, FAM89A, KLF15, DCUN1D5, PFKM, MAVS, PGAM5, WDR77, GMPS, KIAA1549, SIGMAR1, UHRF1, ZCCHC10, TIPIN, MLXIP, NRARP, ZMYM2, UBE2G1, H2BC9, ZDHHC16, MAP7D3, BPTF, MOCOS, KLHL42, ANO7, UBE2N, MASTL, MBTD1, RPS15A, TTLL4, CORIN, TTI1, MCC, ZNF689, ELAVL1, CHI3L1, CDC14B, MBLAC2, PRIM1, ATP6V1C1, MAPK6, FBXO11, ZCCHC7, PIGM, ZNF254, PLPPR5, BEND3, LY6G5C, A1BG, ZNF74, FNDC3A, WDR4, FUNDC2, CBX3, TRIM27, FLRT2, CLSPN, RTCA, C1orf162, CSNK2A1, ABHD13, THUMPD3, ZBED3, C1orf115, NHLRC3, PM20D2, URB1, SUV39H1, HFM1, SH2D2A, ZNF670, BYSL, DSCC1, ITPKC, SLC61A1, GRTP1, HDAC3, FBXO5, OSR2, ANKRD16, STK32C, PGK1, TGFBR1, EIF3M, DRC9, KIAA1958, ZSCAN9, NAA38, EIF4E2, PLCXD1, RGS19, RBM12, SKA1, SOAT2, KPNA3, AKNA, ABCB10, SMG1, CCDC17, DESI2, SUPT7L, ZDHHC3, GPR19, ANXA6, ZCCHC9, PWP2, CPLX1, NUDCD1, AEBP2, CDKAL1, EPB41L5, RRP15, PCGF2, FBXL12, TYSND1, BCL2L14, KTN1, RAP1A, FOXO1, PDE12, TMEM243, NEK3, C1GALT1, MED22, PELI1, CCDC88A, NAT14, H2AC16, CPAP, SMYD2, RANBP2, ECPAS, PLAA, KCNC4, ETNK2, QRSL1, DDX21, CENPK, NOL4L, ATP6V1F, ANP32E, PITPNC1, ABHD18, DTL, ACVR1C, TCOF1, BAZ1A, NRF1, SLC43A1, CUL2, VAMP3, PLEKHO1, PPP4R4, PRORP, IGDCC4, RBM14, DCPH1, HEPACAM2, ZNF430, DTD2, RFX6, MED14, SRSF12, LRRC61, NLN, MEAK7, FBXO9, FGB, PNO1, RXYLT1, MBNL3, PNP, LZTS1, WBP11, PSME3, TEFM, MPZL1, CCNB1, ZNF215, CORO2A, PUDP, GABPB1, TMEM167A, COX15, RBBP6, CUL3, LRP3, PRR3, SLC25A18, PLTP, ST7, TOMM40, LRRC75B, IGF2BP1, ENY2, CTPS1, YTHDC1, ZNF718, ACTRT3, RAD18, KCTD20, ABRAXAS1, ACAT2, SRR, ADAMTS9, FAM20A, GSN, ITPKA, ALDH7A1, MMACHC, TIFA, CA12, POP1, METTL21A, CHST3, ABCC10, HLF, CLCN5, MASP1, WDR33, HNRNPR, SDHB, ARID3B, TMC7, PPAT, CBL, DCLRE1B, TRIP13, PXMP4, IPO7, CTSC, PLK1, RCC1, PAK1, ZBTB10, RAPGEF6, SPINDOC, MARS2, G3BP1, TBKBP1, NAGS, RNF138, RTN4IP1, HOXA1, METTL8, SFMBT1, TSPAN14, BCCIP, TRA2B, HIRA, PRRT1, NUP98, G6PD, FAM217B, LCOR, VPS13A, PRMT2IP, ACVR2B, HYCC1, ZBED4, COL24A1, IPCEF1, AKR1D1, KNG1, GTPBP4, KRTAP19-1, N4BP2, PGF, SPRING1, ABL2, ABI3BP, LRP2, DBF4B, KDELR1, ARAP2, UNC13C, HUWE1, VARS1, NKTR, ROBO2, SI, NPHP3, CGA, POLR1B, MYCN, GTSE1, SOAT1, ELK4, DKC1, NSUN4, THNSL1, TRIM59, DNA2, SMARCA4, BAG1, SLC7A6, POLQ, FRMD6, POLR3K, IFT56, RHOG, STMN1, STARD10, RIOK2, GALC, ADARB1, MAP3K12, YEATS2, DERL2, PCTP, TSFM, COL1A2, DICER1, ATP6V0A2, PTCH1, HMGA2, ZNF473, PLAGL2, SF3A3, CTPS2, VIRMA, KPNB1, NR2C1, SKA3, DCAF7, IDH1, ELOVL2, CERS4, VAV3, GRK3, RABEP1, POLR1G, TRABD, SCFD1, LIN52, PRKAA2, GTPBP10, FAM3C, MMD, CSRNP2, SPECC1, UBXN2A, TDP1, TMTC3, DPH3, ZBTB16, CLASP2, BIN3, PBX3, EIF1, HAPSTR1, TTC9C, CDCA7, ALG8, TMTC4, LOX, UTP14A, PGAP6, ZNF555, RRP1B, SLC26A3, PIK3C3, SPAG17, PRKAB2, NCOA5, BAG2, MANEA, RAB3IP, ELL2, PTAR1, RBM6, RIOX2, MICOS10, TRAPPC10, STON2, PTGS1, DUSP9, SMC3, LUC7L3, RNF7, SGPP2, ERCC6L, INO80C, MED28, DDX31, HNRNPD, GINS4, RUFY3, NTN1, PRDM1, SLC60A2, PDPR, TSPAN18, AP3M1, CREBZF, DGUOK, DLK1, FXN, C9orf85, TEX19, SLC19A3, FKBP7, CCNYL1, OTUB2, ZNF589, EFNA5, NMT1, MKNK2, TPR, EPB41L4A, POLR3G, TLCD1, FAM216A, PRKAA1, FOXA3, MAGT1, KDM1B, EFTUD2, CENPH, DUSP16, TRIP10, ZC3HAV1L, THEM4, GATC, GOLT1B, ELP1, NLE1, CYP51A1, TMED4, DHX33, AEN, TENT2, TMEM169, RAP2C, ATPAF1, ADCY9, PTCD3, SNRPA1, PXK, LMF1, MTERF3, ZBTB39, CNPY3, PRKDC, RBM23, SYNCRIP, H2BC17, DDX18, TNFAIP1, SNW1, LIAS, MTMR6, SPEN, RPL15, AURKA, KCNC1, PAPOLA, TMED5, CNDP2, PCYOX1, TBC1D1, RTTN, SLC6A11, PHLDB2, SPG7
Column: 41467_2017_1954_MOESM10_ESM.xlsx-let7_vs_Ctrl_down-Gene_Symbol
Caption: RNA (b), and infectious HCV (c). The mimic and inhibitor exerted opposite phenotypes in Huh**7**  Supplementary Data 7

Paper: PMC5702611 (part 1 of 2)
